Paper: PMC12954089 (part 1 of 2)
Source: Rummagene, which extracts columns of genes from supplementary tables. Genes are given as human symbols even where the study used another organism, and not in the table's order.

Column: 44320_2025_186_MOESM4_ESM.xlsx-Gene_Signatures-Calon_E-TBRS
Genes (817): AASDHPPT ABCA1 ABCB1 ABCC1 ABCF2 ABI1 ACBD3 ACLY ACOT7 ACTR2 ACVR1 ADAM10 ADD1 ADD3 ADGRG1 ADH5 AGA AGFG1 AGPS AIDA AKAP13 AKIRIN1 AKT3 ALCAM ALG13 AMD1 ANAPC5 ANGPT2 ANKFY1 ANKRD12 ANP32A ANTXR1 ANXA3 ANXA4 AOX1 AP1S1 AP2B1 APBA1 APBB2 API5 APLP2 APPL2 ARF1 ARF3 ARF4 ARF6 ARFGEF1 ARFIP1 ARHGAP35 ARHGDIA ARL4C ARL6IP5 ARPP19 ASAP1 ASF1A ASNS ASPH ATG5 ATP13A3 ATP1B1 ATP2B1 ATP2B4 ATP6AP2 ATP6V1A ATP6V1C1 ATP6V1G1 AZIN1 B3GNT2 B4GALT1 BACH1 BAG2 BCAP29 BCAT1 BCL2L1 BCLAF1 BEX4 BGN BICD2 BLTP1 BMAL1 BMPR2 BNIP3L BRCC3 BSG BUB3 C3orf52 C6orf62 CALCRL CALD1 CALM1 CALR CALU CAMSAP2 CANX CAPN7 CAPRIN1 CAVIN1 CAVIN2 CBFB CBS CCDC6 CCDC88A CCL2 CCND2 CCNG2 CCPG1 CCT2 CD164 CD44 CD46 CD58 CDC27 CDC42BPA CDC5L CDC73 CDH2 CDK17 CDV3 CDYL CEACAM1 CELF2 CEP170 CFLAR CHD4 CHMP1B CHMP2B CLCN3 CLDN1 CLDN11 CLDND1 CLIC4 CLINT1 CLIP1 CLN5 CLPTM1 COL4A2 COL5A2 COL8A1 COMMD10 COMT COPA CPD CPNE3 CREB1 CREBL2 CREG1 CRK CSNK1A1 CSNK2A1 CSTF2T CTH CTSS CXCL8 CYB5B CYB5R4 CYP20A1 CYP51A1 DAB2 DAPK3 DAZAP2 DCAF7 DCBLD2 DCLRE1C DCTD DCTN4 DDA1 DDX18 DDX3X DEDD DEGS1 DESI2 DGKA DHX9 DIAPH1 DIMT1 DKK1 DLAT DLG1 DMD DOCK9 DPYSL3 DSTYK DUSP3 ECE1 EDC3 EDEM3 EFCAB14 EID1 EIF1AX EIF3A EIF4E EIF4G1 EIF5A ELF1 ELK3 ELL2 ELP3 EMCN EML4 EMP1 ENC1 ENG ENO1 EPAS1 EPB41L2 EPB41L3 EPB41L5 EPHB2 EPRS1 ERC1 ERLIN1 ESF1 ETS1 EXOC5 EXTL3 EZR F2R F2RL1 FADS3 FAIM FAM120A FAP FAS FBN1 FBXW11 FEM1B FERMT2 FGF2 FGFR1 FHL1 FKBP15 FKBP1A FLI1 FLRT2 FN1 FNDC3A FOXJ3 FUCA1 FXR1 FZD6 G3BP1 G3BP2 GALNT2 GART GASK1B GATC GBX2 GCLM GDE1 GDI2 GFPT1 GFRA1 GGA2 GGA3 GLG1 GLIPR1 GLUD1 GLUD2 GLUL GLYR1 GM2A GMFB GNB1 GNB5 GNS GOLGA2 GOT1 GPD2 GPR137 GPR176 GRAP GRB2 GSE1 GSN GSPT1 GTF2F1 GTF2I HADHA HDGFL3 HERC4 HIP1 HIPK2 HIPK3 HMGA1 HMOX1 HNRNPC HNRNPH1 HNRNPR HPCAL1 HPS5 HS2ST1 HSF1 HSP90AA1 HSP90B1 HSPA13 HSPA9 HSPD1 HSPG2 HSPH1 ICAM1 IDH3A IDS IFI16 IFI27 IFNGR1 IGF2BP3 IGF2R IGFBP5 IKBKB IL13RA1 IL1A IL32 IL33R IL6ST ILF3 ILRUN IQGAP1 ITGA2 ITGA4 ITGA6 ITGB3 ITGB4 ITPR2 ITPR3 JAG1 KCTD20 KCTD5 KDELR1 KDM6A KIDINS220 KIF5B KITLG KLF7 KLHL7 KLHL9 KMT5A LAMA4 LAMP1 LAPTM4B LAPTM5 LARP4 LARP4B LBH LEPR LIG4 LIMS1 LIN7C LIPG LMAN1 LOXL2 LPP LRIF1 LRP12 LRP8 LRRFIP1 LSM12 LSS LTBP1 LUC7L3 LYN LYPLA1 M6PR MACF1 MACROH2A1 MAF MAGOH MAGT1 MAN1A1 MANEA MAP1B MAP1LC3B MAP2K2 MAP3K2 MAP3K7 MAP4K5 MAPK1 MAPK14 MAPKAPK2 MAPRE1 MARCKS MAT2A MAX MBNL1 MBNL2 MBTPS1 MBTPS2 MCFD2 MCL1 MCM3AP MCM4 MCTP1 MDFIC ME2 MED20 MED6 MEF2A MET METAP2 MFNG MFSD6 MGAT2 MICAL2 MLLT10 MMP1 MMP14 MOB1A MPDZ MPZL1 MT1E MT1M MT1X MTMR1 MTUS1 MYO6 MYO9B MYOF NBN NBR1 NCK1 NCKAP1 NCOA3 NEDD4 NEDD9 NETO2 NF1 NFAT5 NFATC2IP NFIB NFYA NFYB NFYC NIBAN1 NID1 NMD3 NNT NOLC1 NONO NOTCH2 NPTX1 NRAS NRCAM NRP1 NRP2 NUCB1 NUDT21 NUDT4 NUMA1 NUP50 NUPR1 OGA OGT ORC5 OSBP OSBPL1A OSBPL8 OSMR PAFAH1B1 PAK2 PALLD PALM2AKAP2 PANX1 PAPOLA PAPPA PAPSS2 PARVA PCBD1 PCDHGA3 PCK2 PCYOX1 PDCD4 PDE4B PDE8A PDLIM5 PDLIM7 PDP1 PEA15 PERP PGRMC1 PHACTR2 PHTF2 PICALM PIGC PIK3CA PIP5K1A PKN2 PLAA PLAU PLD1 PLEC PLEKHB2 PLOD2 PLPBP PLPP3 PNO1 POLDIP3 POLG POLR2E POLR2K PON2 POT1 PPFIA1 PPFIBP1 PPIF PPP1R12A PPP1R2 PPP4R3A PREPL PRKACB PRKAR1A PRKCH PRKCI PRKDC PRNP PRP4K PRPF4 PRPF40A PRPF6 PSAT1 PSEN1 PSG3 PSG6 PSME4 PSPH PTBP1 PTBP3 PTGS2 PTK2 PTMS PTP4A1 PTPN11 PTPN12 PTPN14 PTPRB PTPRF PTPRO PTPRR PVR PWP1 PXN QKI QPCT RAB14 RAB1A RAB23 RAB3B RAB5A RAB5C RAB6A RABEP1 RAC2 RAD21 RAD23A RALB RANBP2 RANBP9 RAPGEF2 RASA1 RASA3 RB1CC1 RBFOX2 RBM25 RBMS1 RC3H2 RCN2 RDX RELN RERE RGS4 RHOBTB3 RHOQ RIOK3 RIPK1 RNF115 RNF13 RNF14 RNF146 RNFT1 ROCK1 ROCK2 RPE RPRD1A RRAS2 RYBP RYK S100P SAMD9 SAR1A SAV1 SCAF11 SCAMP1 SCARB2 SCP2 SCYL2 SDHC SEC14L1 SEC23A SEC23IP SEC63 SEL1L SEL1L3 SELE SELENOT SEMA3C SENP3 SERBP1 SERINC3 SERPINB2 SERPINB9 SGPP1 SH3BGRL SH3BP4 SH3GLB2 SHC1 SIRPA SKAP2 SKIC3 SLC11A2 SLC16A1 SLC16A3 SLC1A4 SLC25A36 SLC26A2 SLC29A1 SLC30A1 SLC33A1 SLC35A2 SLC35A3 SLC35D1 SLC39A6 SLC4A7 SLC6A15 SLC6A8 SLC7A1 SLC7A11 SLC9D1 SMAD3 SMAD5 SMARCA2 SMARCC1 SMC3 SMG1 SMPD1 SNRNP27 SNX3 SNX4 SOAT1 SOCS2 SORBS3 SOS1 SOS2 SP110 SPAG9 SPAST SPIN1 SPOCK1 SPRY2 SPSB1 SPTBN1 SPTLC1 SQLE SRGN SRP72 SRPK1 SRPRA SRRT SRSF1 SRSF10 SS18 SSB SSR1 STAG2 STAM2 STC2 STIP1 STS STX16 STX3 STX7 SULF1 SUSD5 SYNCRIP SYNJ1 SYNM SYPL1 SZRD1 TAB2 TAF9B TAGLN2 TANK TBL1XR1 TBX1 TCF25 TCF4 TCF7L2 TES TFAM TFDP1 TFG TFRC TGFB1 TGFB2 TGFBR2 TGOLN2 THBS1 TIA1 TJP1 TLE4 TLK1 TLR4 TM6SF1 TM9SF1 TMBIM6 TMED2 TMEFF1 TMEM230 TMEM259 TMEM260 TMEM267 TMEM41B TMOD3 TMX1 TNFRSF10B TNFRSF10C TNFRSF10D TNFRSF21 TNFSF18 TOP1 TOR1AIP1 TOX4 TP53 TPD52 TPM1 TPM4 TPP1 TPP2 TPR TRA2B TRAK1 TRAM1 TRIB2 TRIM23 TRIM27 TRIO TRRAP TSN TSPAN12 TSPAN3 TSPAN7 TTC3 TUBGCP2 TUG1 TWF1 TWSG1 TXNIP U2AF2 UBA6 UBE2D3 UBE2G1 UBE2G2 UBE2H UBE2J1 UBE2K UBE2N UBE2W UBE3B UBE4B UBXN4 UFL1 UGCG USO1 USP1 USP10 USP34 USP46 UTP3 UTRN VAC14 VAMP3 VCAN VDAC1 VEGFA VPS26C VPS41 WAC WASHC4 WDFY3 WDR1 WIZ WNK1 WSB1 WTAP WWC2 WWTR1 XPO7 YAP1 YBX1 YBX3 YIPF5 YKT6 YWHAB YWHAE YWHAZ YY1 ZC3H15 ZEB1 ZFHX3 ZFPL1 ZFR ZFY ZKSCAN8 ZMYM6 ZMYND11 ZNF148 ZNF22 ZNF281 ZNF532 ZWILCH

Column: 44320_2025_186_MOESM4_ESM.xlsx-Gene_Signatures-Calon_M-TBRS
Genes (1089): A2ML1 ABCC3 ABCD1 ABCG1 ABCG2 ABHD2 ABHD5 ABHD8 ABLIM3 ABTB3 ACADVL ACER3 ACKR3 ACTN1 ACVR1B ADAM12 ADAM17 ADAMTS18 ADAMTS19 ADAMTS2 ADARB1 ADCY2 ADGRA3 ADGRF1 ADM AGAP3 AGMAT AGPAT2 AGRP AICDA AK1 AK7 AKR1C1 AKR1C2 AKR1C3 ALDH1A1 ALDH2 ALDOB ALK ALOX5 ALOX5AP ALX4 AMBRA1 AMIGO2 AMPH ANG ANGPT2 ANK1 ANKRD29 ANO4 ANOS1 APBB1IP APBB2 APCDD1 APOA2 APOBR APOC1 APOC2 APOC4 APOE APOL6 AQP11 AQP3 AQP9 AREG AREL1 ARFGEF2 ARFGEF3 ARHGAP11A ARHGEF19 ARID3B ARID5B ARL4A ARL5A ARL9 ARMC8 ARPP21 ASB15 ASF1B ASGR1 ASIP ASRGL1 ATOH8 ATP10A ATP11B ATP13A3 ATP23 ATP2B2 ATP6V0A2 ATP8B1 ATP9A ATP9B AXL AZI2 B3GALNT1 B3GNT5 B3GNT7 BACH2 BCAS4 BCL2L2 BEAN1 BEST1 BHLHE40 BIN2 BLID BLM BLMH BLOC1S2 BMX BNC2 BOLL BPY2 BRD10 BRSK1 BSND BTBD19 BTC BTG1 BTNL8 BUB1 C10orf95 C15orf62 C3 CADM1 CADM2 CADM4 CALHM3 CAMK2N1 CAMK4 CAMP CAMSAP3 CAPN5 CAPN9 CARD11 CARNS1 CASZ1 CCDC125 CCDC157 CCDC177 CCDC40 CCDC63 CCDC68 CCDC88A CCDC9B CCL7 CCR7 CD109 CD151 CD1D CD300LF CD58 CDC25A CDH1 CDH23 CDK1 CDK14 CDK3 CDK5RAP2 CDKN1A CDKN1C CDS1 CEACAM21 CEACAM7 CEBPA CELF6 CELSR2 CENPA CEP170 CEP57L1 CEP89 CES1 CFAP157 CFAP44 CHD3 CHD9 CHDH CHERP CHGB CILK1 CIT CKLF CLCN4 CLDN11 CLDN12 CLDN23 CLDN6 CLDND2 CLEC5A CLIP3 CLP1 CLPS CLVS1 CMTM1 CNBD1 CNIH4 CNKSR3 CNR1 CNTN5 COL22A1 COL8A2 COQ2 COX15 COXFA4L3 CPD CPE CPEB3 CRMP1 CRTAC1 CRX CSN1S1 CST6 CXCL14 CXCR4 CXCR6 CXXC4 CYB5A CYGB CYLD CYP19A1 CYP27A1 CYP2F1 CYP2W1 CYTH3 DAB2IP DAPK1 DBF4B DCLK1 DCSTAMP DCUN1D3 DDA1 DDHD1 DDX28 DDX3X DDX52 DEFB124 DENND1B DENND3 DENND5B DENR DEUP1 DGAT2 DGCR6L DHDH DHX58 DIO3 DIRAS2 DISP1 DIXDC1 DKK1 DLC1 DLL1 DMD DNAAF11 DNAAF4 DNAJC6 DNM3 DNMT3B DOCK4 DOCK9 DPH3 DPP4 DPY19L1 DPYSL3 DRC9 DSTN DUSP1 DUSP16 DYNC1H1 EBF1 ECE1 ECRG4 EDN3 EDNRB EFCAB5 EHD2 EHF ELK3 ELL2 ELOA2 EMC3 EML4 EN1 ENG ENO2 ENO3 ENOPH1 EPAS1 EPB41 EPB41L5 ERBB3 ERGIC1 ERLIN1 ERMP1 ERN2 ERRFI1 ESR1 ESR2 EVX1 EWSR1 EYA2 FABP6 FADS3 FAM110B FAM178B FAM241B FAM89A FANCC FANCI FARP1 FBLN5 FBP1 FBXL17 FBXO32 FBXO9 FCGR3B FCRL1 FDX1 FFAR1 FGD6 FGF18 FGF7 FGFRL1 FHAD1 FHL3 FKBP15 FKBP1B FKRP FLCN FLRT2 FMNL2 FMNL3 FNBP1L FNDC3B FNDC5 FOS FOXD4 FOXG1 FOXQ1 FPR1 FPR3 FRY FST FSTL5 FTCD FURIN FZD10 FZD4 FZD7 G0S2 GABARAPL1 GABRA1 GAD2 GADD45B GAL3ST4 GALNT2 GAPT GARIN1A GARIN3 GAS2L1 GATA4 GBP6 GCG GCHFR GCSAML GDF5 GGT7 GH1 GKAP1 GLCCI1 GLDN GLI3 GLRX GLTPD2 GLUL GNB4 GNG11 GNRHR GOLT1A GON7 GPC1 GPCPD1 GPD1 GPD2 GPR157 GPR25 GPR26 GPR34 GPR37 GPR84 GPRIN3 GPX3 GPX7 GRAMD1B GRAMD4 GRAP2 GRB10 GSN GUCA1A GULP1 HAL HAMP HAPLN1 HBEGF HCFC1R1 HDGFL3 HEATR9 HECW1 HES1 HIPK2 HIVEP3 HMGB3 HNF4A HOXA3 HOXB8 HOXC10 HP HPGD HPS4 HRG HRK HS3ST5 HS6ST3 HSD11B2 HSPG2 HTRA1 HTRA4 ICOSLG ID1 ID2 ID3 IER5L IFIT2 IFIT3 IFNLR1 IGF2BP1 IGFBP4 IL17RB IL18BP IL18R1 IL18RAP IL1A IL1B IL1R2 IL1RAP IL27RA IL33R IL3RA IL4 IL40 IL7R INAVA IQCF3 IQCH IQGAP3 IRS1 ISM1 ITGA2 ITGA5 ITGA9 ITGAV ITGB1BP1 ITGB3 ITPRID1 JADE1 JAG1 JHY JPT1 KANK4 KCNC3 KCNH3 KCNIP2 KCNIP4 KCNJ8 KCNK10 KCNK13 KCP KIAA1217 KIF23 KL KLF10 KLF12 KLF14 KLF15 KLHL11 KLHL23 KLHL29 KLHL6 KLK2 KRT13 KRT222 KRT38 KRT7 KRTAP11-1 L3MBTL4 LAIR1 LAMC1 LAPTM5 LARGE1 LARP6 LCK LDB2 LDLRAD3 LFNG LHFPL2 LHX6 LIMS1 LIPG LIPJ LMTK3 LMX1A LONRF3 LPAR3 LRATD1 LRATD2 LRPAP1 LRRC1 LRRC27 LRRC32 LRRC43 LSR LTA4H LTB LTB4R LTBR LYNX1 LYPD6 LYSET MAB21L1 MACROH2A2 MAEA MAMLD1 MAN2A2 MAOA MAP1LC3A MAP3K2 MAP3K7CL MAP4K2 MAP9 MAPK13 MAPK8 MAPK8IP3 MAPKAP1 MAPKAPK2 MASP1 MAST3 MBD4 MBD6 MBNL1 MBOAT7 MCEMP1 MCOLN3 MCRIP2 MDFIC MEF2A MELTF MERTK MET MEX3C MEX3D MFAP3L MFGE8 MGST1 MIA2 MIA3 MID2 MINK1 MLIP MLPH MME MMP14 MMP19 MMP2 MMP7 MMP8 MNDA MOAP1 MPP7 MRC2 MRE11 MRO MRPS12 MS4A12 MSR1 MSRA MSTN MTHFD1L MTMR11 MTMR3 MTUS1 MXD1 MYADM MYH10 MYH8 MYO6 MYOZ1 MYOZ2 MYOZ3 N4BP2L1 N4BP2L2 NCEH1 NCOR2 NCR3 NDP NDUFAF5 NEB NEDD9 NEK11 NEK6 NIFK NKD1 NKG7 NKTR NLRC4 NLRP12 NMB NMBR NOP53 NOS3 NPAS1 NPR1 NPR3 NPTXR NR4A2 NR4A3 NRK NSFL1C NSUN7 NT5DC4 NTRK2 NUDT22 NUP62CL NUPR1 NUSAP1 OBSL1 OCIAD2 ODAD1 OGFOD1 OLFML2B OLFML3 OLIG2 OLR1 OOSP2 OPALIN OR10D3 OR10H3 OR1J4 OR4D2 OR51E1 ORAI2 OSM P2RY11 P4HA2 PACSIN3 PALD1 PALM2AKAP2 PAPLN PAPOLB PAQR5 PARD3B PARP10 PARPBP PARVA PCBP3 PCDHB2 PCED1B PCMTD1 PCNX1 PCOLCE2 PDCD1 PDE1B PDE4B PDE4DIP PDK4 PDLIM4 PDLIM7 PDPN PDXK PECAM1 PEX14 PEX2 PGLYRP2 PGP PHACTR1 PHC2 PHGDH PHLDA1 PHTF1 PHYHD1 PKD1L2 PKD2L1 PKHD1L1 PKIA PLAAT3 PLAUR PLCG1 PLEKHA5 PLEKHA7 PLOD2 PLXDC2 PM20D2 PMEPA1 PNKD PNPLA3 PNPLA7 POPDC3 POSTN POU2AF3 POU3F1 PPARD PPIF PPIH PPM1H PPOX PPP2R2C PPT2 PRAM1 PRDM14 PRIM2 PRLR PROC PRPF40B PRR15 PRRG4 PRSS21 PRSS8 PSEN1 PSEN2 PSG7 PSME4 PSPH PTGDR PTGER3 PTH2R PTK2B PTPDC1 PTPN22 PTPRD PTPRM PTPRZ1 PTTG1 PXN PYROXD1 QPCT RAB23 RAB3B RABGAP1L RAI14 RALA RALGPS2 RAPGEF3 RASGEF1B RASSF8 RB1CC1 RBP4 RDH12 REPS2 RFFL RGL3 RGS1 RGS12 RGS16 RGS6 RGS8 RHEB RHOB RHOBTB2 RHOH RIF1 RIN3 RIPOR3 RIT2 RMC1 RMDN3 RNF166 RNF17 RNF183 RNF213 RNF6 RNFT1 ROCK1 RP1L1 RRAD RREB1 RSPO2 RUNX1 RUNX1T1 RUNX2 RWDD2A S100A11 S100A2 S100A8 SAE1 SAMD11 SAMD14 SARDH SBNO1 SCCPDH SCD SCGN SCML4 SDC1 SDCCAG8 SDS SDSL SEC22C SEMA3C SEMA4B SEMA6A SEMA6B SEMA7A SERHL2 SERINC2 SERPINB11 SERPINE1 SGCB SH2D1B SH2D3C SH2D4A SH3BP4 SH3GL2 SH3RF3 SIGLEC8 SIM1 SKI SKIL SLC10A2 SLC11A1 SLC16A10 SLC16A3 SLC16A6 SLC16A8 SLC1A2 SLC22A15 SLC22A4 SLC22A5 SLC23A3 SLC24A1 SLC24A2 SLC25A30 SLC25A35 SLC25A37 SLC27A2 SLC29A1 SLC31A1 SLC31A2 SLC34A1 SLC35D1 SLC35D2 SLC35F1 SLC35F4 SLC36A4 SLC39A12 SLC41A1 SLC43A3 SLC44A2 SLC44A5 SLC45A3 SLC46A2 SLC4A11 SLC5A12 SLC5A7 SLC68A1 SLC6A12 SLC6A15 SLC6A4 SLC6A8 SLC7A1 SLC8A1 SLC9A5 SLCO2B1 SLFN5 SLIT3 SMAD6 SMAD7 SMCO4 SMIM21 SMIM3 SMURF1 SMURF2 SNTB1 SNX10 SNX7 SOAT1 SOCS6 SORL1 SOX1 SOX11 SOX18 SOX4 SOX6 SP100 SPACA9 SPAG1 SPAM1 SPATA12 SPATA2 SPATA6L SPATS2L SPDEF SPHK1 SPINK5 SPINT1 SPIRE2 SPOCD1 SPP1 SPRING1 SPRY1 SPTBN1 SRARP SRRM3 SS18 SSH2 ST14 ST18 ST3GAL6 ST8SIA1 ST8SIA2 STEAP3 STOM STOX1 STOX2 STRBP STRIP2 STX6 SUCLG1 SULF1 SV2B SVEP1 SYDE1 SYNPR SYT14 SYT2 SYT5 SYTL1 SYTL3 TACC2 TAGAP TANC1 TANC2 TAS2R4 TASP1 TBC1D10C TBC1D16 TBC1D2 TBC1D8 TCEAL3 TCEAL9 TCF21 TCTN2 TDRD9 TENT5C TES TEX14 TFAP2B TFAP2C TFCP2L1 TFEB TFR2 TGFBR1 TGIF1 TGM2 TGM4 TGM5 THBS1 THBS3 THEM6 TIAL1 TIAM2 TLE3 TLR3 TLR7 TLX3 TM6SF1 TMCC3 TMED5 TMEM144 TMEM163 TMEM185A TMEM207 TMEM223 TMEM234 TMEM38B TMEM51 TMEM52B TMEM54 TMTC1 TNFRSF10D TNFRSF12A TNFSF13 TNFSF14 TNNT2 TNS1 TNXB TONSL TOP2A TOPORS TP53I11 TP53INP2 TP63 TPD52 TPD52L1 TPM1 TPMT TPSAB1 TPSB2 TPST1 TRA2A TRAF3IP2 TRAIP TREM1 TRIM2 TRIM36 TRIM50 TRIM55 TRIM58 TRIM62 TRIO TRMT1 TRNP1 TRPM3 TSKU TSPAN13 TSPAN17 TSPAN2 TSPAN3 TSPAN5 TTC12 TTC6 TTC7A TUBE1 TYRO3 UBE2E1 UBQLNL UBXN2B ULBP2 UNC13C UNC5B UNC5C UNC80 UPP1 USP22 USP46 USP53 UTRN UTY VASH1 VCAN VDR VEGFA VPS45 VRK3 VSIG1 VSIG10L VWF WDHD1 WHRN WIPI1 WLS WNT4 WNT5A WRNIP1 XPO1 XYLT1 YPEL2 ZAN ZBTB16 ZC2HC1A ZC3H12B ZEB1 ZFP36L1 ZFP41 ZFYVE19 ZNF124 ZNF281 ZNF451 ZNF527 ZNF532 ZNF540 ZNF549 ZNF552 ZNF555 ZNF589 ZNF608 ZNF618 ZNF627 ZNF687 ZNF79 ZNF800 ZNF81

Column: 44320_2025_186_MOESM4_ESM.xlsx-Gene_Signatures-EYR_Gregorieff; 44320_2025_186_MOESM4_ESM.xlsx-TNFa_YAP-EYR_Gregorieff
Genes (845): ABCC1 ABCC3 ABCC5 ABCG2 ABHD12 ABHD2 ABI3 ABL2 ABLIM1 ACOT9 ACOX2 ACTA1 ACTB ACTG1 ACTN1 ACTN4 ADA ADAM8 ADAMTS15 ADAMTSL4 ADK ADM ADM2 AFDN AGPAT4 AGPS AGRN AGTPBP1 AJUBA AKAP13 AKAP5 ALDH1L2 ALPG ALS2CL AMOTL1 AMOTL2 ANGPTL6 ANKRD35 ANLN ANO1 ANXA1 ANXA2 ANXA3 ANXA5 ANXA7 ANXA8 AP1S2 AP1S3 ARC AREG ARF4 ARHGAP21 ARHGAP22 ARHGAP23 ARHGAP29 ARHGAP40 ARHGEF17 ARHGEF18 ARHGEF5 ARID3A ARID5A ARL4C ARL6IP5 ARL8A ARNT2 ASAH1 ASAP1 ASCC3 ASNS ATF3 ATF5 ATG16L2 ATG9B ATP11A ATP2B1 ATXN10 AVPI1 B4GALT1 BAIAP2 BASP1 BAZ1A BCAM BCAR1 BCL2L1 BCL3 BCOR BEX1 BEX3 BICD1 BICD2 BICDL1 BLNK BMP2 BMP8A BMP8B BTC BTN1A1 CACNB3 CALCB CAMK1 CAMSAP2 CAPG CAPN12 CAPN13 CAPN2 CAPN5 CAV2 CAVIN1 CAVIN3 CBFA2T3 CCDC112 CCDC120 CCDC68 CCDC85B CCL20 CCN1 CCN2 CCND1 CCNG2 CD276 CD2AP CD55 CDC42EP3 CDC42SE2 CDH16 CDIPT CDKL5 CDKN1A CDKN1C CDON CEMIP2 CFAP36 CFL2 CGN CGNL1 CHAC1 CHKA CHMP2B CHRNB1 CHST11 CHST4 CIDEC CISH CLCF1 CLDN4 CLIC1 CLIC3 CLIC4 CLIP1 CLN8 CLTB CLU CMPK2 CNEP1R1 CNKSR1 CNN2 CNOT12 COQ10B CRIM1 CRIP2 CRLF3 CRYAB CRYBG2 CRYM CRYZ CSF2RA CSRNP1 CTBS CTSL CWH43 CXCL10 CXCL16 CYB5D2 CYP1A1 CYP2W1 CYP4B1 DBNDD2 DCBLD2 DDAH1 DDAH2 DDHD1 DDIT3 DDX60 DENND2C DENND5A DENND6B DERL3 DGKA DHX58 DLK2 DOCK11 DOK2 DOK7 DRC4 DSG2 DSP DST DTNB DUSP1 DUSP10 DUSP14 DUSP18 DUSP3 DUSP4 DUSP5 DUSP6 DUSP8 DUSP9 DYNC2H1 DYNLT2B ECEL1 EDN1 EDN3 EFHD2 EGFR EGR1 EHD1 EHD2 EID2 EIF2S2 EIF4E3 EIF4EBP1 EML2 EMP1 EMP2 EMP3 ENDOD1 ENO3 ENPP3 ENTREP1 EPDR1 EPHA2 EPHA4 EPN3 ERCC1 EREG ERRFI1 ESYT1 ESYT2 EZR F11R F2RL1 F3 FABP3 FADS3 FAM107B FAM43A FAR1 FBXO24 FBXO6 FBXW4 FEZ2 FGD3 FGFR3 FHIP1A FHIT FKBP9 FLNB FLOT2 FLRT3 FLT3LG FLVCR2 FOS FOSL1 FOSL2 FRMD4B FUT1 FZD6 FZD7 GADD45A GADD45B GAREM1 GAS2L3 GCH1 GCNT1 GDF15 GGTA1 GJB3 GJB4 GLIPR1 GLIS2 GML GNB5 GNGT2 GPRC5A GPT2 GRB10 GSDMD GSN GTPBP2 GYS1 H1-4 H2BC11 H3C3 H4C12 H4C16 H4C3 H4C4 H6PD HBEGF HDAC7 HERC6 HIC2 HIVEP2 HK1 HK2 HLCS HMOX1 HPCAL1 HPCAL4 HPSE HS3ST1 HSD17B2 HSH2D HSPA1A HSPA1B HSPA5 HSPBAP1 ID1 ID2 ID3 IER3 IER5 IFI27L1 IFIT1 IFIT2 IFIT3 IFNGR1 IFNLR1 IFRD1 IFT81 IGF1R IGSF9 IKBIP IL1RN IL33 IL3RA IL4I1 ILDR1 ILDR2 IMPACT IMPDH1 INF2 INSL3 IRF7 ISG15 ISG20 ISX ITGAV ITGB4 ITGB6 ITPRIPL2 JAG2 JDP2 JUN JUNB JUND KANK2 KAZN KCTD10 KCTD11 KCTD3 KCTD9 KDM3B KIF3A KIFC3 KLF4 KLF6 KLHL13 KLRG2 KREMEN2 KRT14 KRT16 KRT17 KRT18 KRT19 KRT23 KRT7 KRT8 KRT80 KRT9 LAMA3 LAMA5 LAMB2 LAMB3 LAMC1 LAMC2 LARGE1 LARS2 LATS2 LDHD LGALS3 LHFPL2 LIMK1 LITAF LMO4 LMO7 LONRF3 LPCAT4 LRFN4 LRRC51 LRRC58 LRRC8E LRRFIP1 LRRTM2 LUZP1 LY6D LY6S LYNX1 MACF1 MAFF MAFK MAMLD1 MAN2B2 MAP6 MAPK11 MAPRE3 MARK4 MBOAT1 MBP MCAM MDFI MED13 METRNL MGAT4C MIDN MINDY3 MMP14 MMP24 MOSPD2 MPZL3 MRAS MRC1 MSLN MTAP MTHFD2 MTHFR MTMR10 MUCL3 MVP MX2 MXD1 MYADM MYCBPAP MYCN MYH14 MYH9 MYO15B MYO1C MYO1E MYO1H MYOF NBEA NBL1 NCEH1 NCOA3 NECTIN2 NEDD4L NEK8 NEU1 NFIL3 NFKB2 NIBAN1 NID1 NIPAL1 NKX6-3 NOCT NOS2 NPFF NPNT NR1I4 NR4A1 NRIP3 NSF NT5C2 NT5E NUDT17 NXNL2 NXPE3 OAS2 OAS3 OASL OMP OSBPL3 OSBPL5 OTUD1 OTUD7B P2RX2 P2RY2 PACSIN2 PACSIN3 PAG1 PAK2 PAK6 PALLD PALM2AKAP2 PAM PAQR8 PARD6B PARM1 PARP12 PARVA PBX4 PCOLCE PCSK6 PCYT1A PDGFB PDLIM2 PDLIM7 PDP1 PDZK1 PDZK1IP1 PEAR1 PFKFB3 PGAP1 PGAP2 PHF19 PHLDA1 PHLDA2 PHLDB2 PHLDB3 PIAS3 PIEZO1 PIK3CB PIM1 PIM3 PIP5K1A PKP3 PKP4 PLA2G15 PLAT PLAU PLAUR PLCD1 PLCD3 PLCXD2 PLD2 PLEC PLEKHF2 PLEKHG2 PLEKHG3 PLEKHH3 PLK2 PMAIP1 PMEL PMEPA1 PMP22 PODXL POLD4 PORCN PPARG PPFIBP1 PPFIBP2 PPL PPP1R12A PPP1R13L PPP1R15A PPP1R2 PPP1R9A PRKCD PRKCE PRKCI PRKX PRMT2 PRND PRR13 PRRG4 PRSS23 PSAT1 PSCA PTAR1 PTPN12 PTPN14 PTPN21 PTPN23 PTPN9 PTPRD PTPRJ PTPRR PTPRT PTRH1 PVR PWWP2B PXMP2 PYCR1 RAB23 RAB31 RAB8B RABGEF1 RAC3 RAI14 RAP2B RAPGEF2 RAPH1 RASGEF1B RASGRF2 RASL11A RASL11B RASSF1 RASSF8 RBMS1 RBPMS RDH10 RDM1 RFLNB RHBDD1 RHBDF1 RHOB RHOD RHOF RHOV RHPN2 RIGI RIN1 RIN3 RIPK3 RIPOR1 RMDN2 RND1 RNF13 RNF19A RNF208 RNF213 RNF39 RNH1 ROPN1L RPS18 RPS4Y2 RRAD RRAS RRAS2 RSAD1 RSAD2 RTP4 RUNX1 RUSC2 RYK S100A10 S100A11 S100A14 S100A16 S100A4 S100A6 S1PR2 SACK1H SAMD9L SASH1 SAT1 SBNO2 SCNN1A SDC2 SDCBP2 SEMA3B SEMA3C SEMA6A SERPINB5 SERPINB9 SERTAD1 SERTAD4 SEZ6L2 SFN SFXN3 SGCB SGK2 SGTB SH3BP4 SH3BP5 SH3PXD2A SH3RF2 SH3TC1 SH3TC2 SHB SIK3 SLAMF9 SLC10A2 SLC12A4 SLC22A23 SLC23A3 SLC25A24 SLC25A33 SLC25A4 SLC25A43 SLC25A48 SLC26A11 SLC31A2 SLC35E4 SLC39A13 SLC40A1 SLC44A2 SLC44A4 SLC45A3 SLC4A11 SLC5A5 SLC5A6 SLC6A14 SLC7A11 SLC7A3 SLC7A5 SLC9A2 SLC9A4 SLCO2A1 SMAD7 SMPDL3A SMTNL2 SMURF1 SNTA1 SOCS5 SORBS2 SPIRE1 SPON1 SPRR1A SPRR2B SPSB2 SQSTM1 SSH1 ST3GAL6 STBD1 STC2 STEAP1 STEAP2 STK10 STK32C STN1 STON1 STRN3 STX11 STX1A SULT1C2 SUOX SUPT3H SUSD1 SUSD2 SYDE1 SYNPO2L SYT12 SYT16 SYT8 SYTL5 TACC2 TADA3 TAGLN2 TAMALIN TANC1 TAX1BP3 TBC1D2 TBX3 TCEAL7 TCHH TEAD1 TEAD4 TENT5B TES TGFBR2 TGM1 THBS1 THNSL1 TIMP2 TJP1 TLE6 TLN1 TLN2 TLNRD1 TM4SF1 TM4SF4 TMC7 TMEM125 TMEM140 TMEM237 TMEM43 TMEM62 TMSB10 TMSB4X TMT1B TMTC2 TNFAIP1 TNFAIP3 TNFRSF10B TNFRSF12A TNFRSF21 TNK2 TOR1AIP1 TPM1 TPM2 TPM3 TPM4 TPST2 TRAF4 TREX2 TRIB1 TRIB3 TRIM15 TRIM16 TRIM40 TRIM46 TRIP6 TRMT10A TRPM6 TSC22D2 TSPAN4 TSPAN6 TSPAN9 TSPYL2 TTC22 TTLL1 TTLL7 TUBB2A TUFT1 TULP2 UAP1L1 UBASH3B UBTD2 UNC13D UNC5B UPK1B USP18 USP46 VANGL1 VDAC2 VEZT VGLL3 VNN1 VOPP1 VSTM2L WDR47 WFDC2 WLS WNT7A WSB2 WTIP WWC1 WWC2 WWTR1 XAF1 XK XPNPEP2 YAP1 ZBP1 ZBTB37 ZCCHC10 ZFAND2A ZFP37 ZFP57 ZMYND15 ZNF568 ZSCAN20
